Paper: PMC4669785
Source: Rummagene, which extracts columns of genes from supplementary tables. Genes are given as human symbols even where the study used another organism, and not in the table's order.

Column: cddis2014594x10.xls-Hoja1-Gene
Caption: Click here for additional data file
Genes (236): FARSB SLC12A8 INPP5E NOP2 VAV3 TIMM8A STRBP PINX1 LIAS AICDA ELAC2 DYRK2 FRMD6 CTSC BYSL SLC25A37 SOX12 NUP35 ANKRD37 LDLRAP1 UTP3 RMDN2 NLN ZNF445 IKZF3 CTHRC1 FKBP11 HDAC9 VARS1 GANC DCAF17 HHEX TNFRSF13B GNG7 EHD1 PNP TNIK SLC17A9 PA2G4 EXOSC5 ESF1 CAD ARHGAP17 RRP1B TRIP13 LYPD6B UBXN2B MYO1E SIGMAR1 HPDL SNRNP70 ITGA4 STC2 IRF4 TUBG1 C1orf54 NIFK UNC13B PTPRB LGALS8 TFAP4 METTL8 RBIS MED13L LRFN4 RCL1 NOPCHAP1 SLC16A14 CERKL PLD6 UMPS NAA15 PRDM1 METTL26 TNFRSF19 SYNE2 EBPL FOXO1 PRELID3A MPI RPL22L1 TCF3 TPST2 NUFIP1 NAF1 SLC6A4 FGF5 ST6GAL1 TNFRSF17 EBNA1BP2 PNO1 SLC60A1 ARHGAP18 MANEA FAM117B PHF6 MYC NOP56 CENPV ASCL1 KANK1 HMX2 FOSL1 B4GALT2 UFSP2 BTLA NMT2 TAMM41 PRR3 NEFH DPH2 LYAR KIAA0930 TAF1D SLC25A22 CCDC86 HSPA8 ABCE1 MIX23 PMS1 CRYBG3 LAMA3 AGPAT5 SUB1 PHF19 SPARC TTLL12 IMPDH1 SLC25A19 MRPL4 ZNF593 SRM SEC62 SDAD1 PLEKHH3 GNL3 DNAAF5 PPP1R14B TBC1D4 TSEN2 DHX33 DPYSL3 WDR36 RPL35A GEMIN5 PCM1 TERT APBB2 MYBBP1A CCDC88A AKAP1 ZNF697 SNX5 UTP15 FAM81A EEF1E1 RPP25 SSBP4 LEF1 ZFAT SERHL2 IFRD2 RPL37A MAP7D3 RAB26 GPRC5D ARPC5L PIK3R6 KIAA1143 RPS14 FABP5 FKTN NOP16 TRMT10C POLR1G ENDOD1 STK38L ANKRD13B SETBP1 NSMF TPD52 CCT8 EVI2B MTRR LSMEM2 MGLL ADARB1 ELL2 TGDS FRMD4A NDUFAF2 DLAT PUS7 KLHL8 KAT6B MAPRE2 UCHL5 INO80B COA4 PLPP5 POLR3G GTF3A FAM216A RABEPK TBC1D30 GRAP2 MTDH NFRKB NAMPT TIMM13 SEC63 ATP5IF1 VKORC1L1 LIME1 SLIRP EDRF1 HDAC5 ADO SOX2 DMKN MYCBP COLGALT1 PWP2 LYRM7 ATP8A1 KTI12 ZNF202 DDN IGFBP3 NUB1 ARID5B GCNT2 PUM3 UBE2J1 ST6GALNAC4 RPF2

Column: cddis2014594x9.xls-Hoja1-Gene
Caption: Click here for additional data file
Genes (399): IKZF1 SLC41A2 PTPRC LGALS2 RBP1 ARHGAP31 TLR1 MYO1F KCNN1 GNG2 CYBB TRIM22 DTX3L BMF FHIP1A ATP6V1D SERPINB8 TPMT DUSP18 GPR174 CPEB2 CD68 LRG1 IL16 TCEA2 NOD2 ENDOV FXYD2 MOB3B APOL6 RASSF2 STK38 PJA1 HAPLN3 YPEL5 MX2 IFI44 DENND11 ZC3H12D TGM5 IZUMO4 TAGAP STAG3 MLH1 HIF1AN PARP12 IL2RB PRMT2 SLC9A9 ECE1 SLC23A2 PAQR8 BTNL8 TRIM68 SPIB RNF19B RHOV CBLN3 CDC25B BSPRY IRAK2 DNAJB2 PDLIM7 PLD1 CD80 NOTCH2 TARS3 FLNB SP140 CR1 LAMP3 MAP4K4 DNASE1L3 SSH1 NCF2 SHISA5 SRGAP1 PARP14 KMT2A CD69 MEAK7 IL17RA ADCY7 DHRS1 IRF1 PSD3 DOCK10 UNC119B RASSF4 JUN ACKR3 PIGV MST1R CSRNP1 TMEM128 ST3GAL2 CNR1 NEDD4L IER5 CMTM7 SEMA4B BNC2 TNIP1 SDCBP CDC42EP4 PARP11 SNX11 MTMR3 RNASE6 LAMC2 FSD1L EVC2 HSDL1 CFLAR OR5B21 RAB31 UNC119 ITPKB CBFA2T3 CD82 KIF26B LIPH GPR68 PDE4B SPTLC2 NKG7 NEDD9 STARD4 SPPL2A COL1A1 LMNA LAMC1 CFAP91 SGPP2 CTTNBP2NL STMN4 CCL17 ZSWIM4 SCLT1 PILRA HNRNPH2 ADPRH OAS1 CTSS TNFSF9 KANK2 IL2RG PNPLA8 DIP2A TENT5A RHOF APAF1 CDS2 TPP1 KSR1 CPNE4 STAT4 SYT11 RTN4IP1 GPR107 MKNK2 STARD10 CEP19 SC5D OPTN FN1 PRCP INPP1 ITGB3 IKBKB MFGE8 TLR6 IER3 ADAM19 TRAF4 CEACAM1 UPP1 SLC35E4 NQO2 TRAF1 NCOA1 CERS4 RIPK1 FGD3 CFP AKNA PPM1M JADE3 RDM1 SLC2A6 EPDR1 CD86 AHCYL2 CRYM TFPI ENPP2 LST1 TNFAIP6 MMP9 GPR84 PASK SDSL IFI44L ANTXR2 JADE2 LYST N4BP2L1 RAB29 CCDC28B HDAC7 BCAS1 IFFO2 SREBF1 SLC7A11 TMEM200A IL21R PHYH UPB1 ITPR1 MAP3K8 ALPK1 ZNRF1 DAPP1 ATM BTG2 SYK NCOA7 VCAM1 HHAT THEMIS2 CD44 PPP4R4 CAPN2 ITGBL1 FILIP1L KATNAL1 SERPINA1 ARHGAP24 MS4A4A TNFAIP2 CCR8 CMKLR1 ITGAM LACTB LRRFIP2 AMPD3 USP12 ANKRD10 CXXC5 TCF7 TNFRSF9 KRT7 ZBTB10 TP53BP2 APOL1 HGSNAT DLG4 F11R PDCD1LG2 ITGA5 FLVCR2 SOX9 JAK1 SLC43A2 RNF43 ANXA1 ARHGEF6 GHRL EPSTI1 MYO5B ZFAND3 CYLD HSPA1A PLA1A CR2 CLEC17A NOL4L FAM114A1 MARCKSL1 NFKBIE CNIH3 PHTF1 PLAU SAMD9L CYP1B1 BHLHE40 CCL22 IL13RA1 DENND4C GBP4 TPM1 CSF2RB DTX4 CD83 KLHL27 VEZF1 PHC1 ANGPTL6 ATP1B1 SNX7 LRP6 PTGFRN STX6 AKAP13 HERC6 OTP SQSTM1 TNIP2 STEAP1 CD274 CYB561 IL18R1 BHLHE22 DTX1 IQSEC1 TBC1D2B MKRN1 PLSCR1 PLPP3 ZBTB34 TMEM154 CXCR5 TMEM185A IL7R ZMIZ2 GPX3 CASP7 CD84 FCGR2A CMTM6 FAS CRYZ FMNL3 STK17B CD40 SSTR2 KDM7A CXCL12 PTPRK HSPA1B TRAFD1 CEP89 CLDN16 XAF1 STX3 NOSIP TBC1D9 KDM2B PEA15 DEPP1 SPINT1 SCARF1 EBI3 CASP1 OSBPL3 CXCR3 DNAJB5 ATF3 CCSER2 PCTP IL18RAP TMBIM1 BCL9L ACTR3C IL10RA FXYD6 CLIC2 BCAT1 CAMK2G CAPG C1orf115 SRGN SEL1L3 C2orf42 SNN STK17A TGFBR1 GPR132 SLC26A9 BIRC3 DENND5A MAFG FIG4 HIP1 NECAP2 PLAAT4 GUCY1B1 GUCY1A1 PLEKHG1 CCL20 LHX2 PARP15 TMX4 CDKN2D FCGR2B WDR91 SPIN3 PCNX2 TNK2
